Paper: PMC7324800
Gene lists read by software from the paper's tables and supplementary files (Rummagene). Names were converted to human gene symbols, whatever the organism studied; row order is not kept.

Column: Table_1.XLSX-Sheet1-ACKR3
Caption: Click here for additional data file
Genes (199): PPARGC1A GAPDH IER3 IDS SLC6A6 GCNT2 PPP1R15A PFKL PAM MT2A DCN CSRP2 JUN TNFAIP3 CHST2 MYH9 DPYSL4 PGK1 CDKN1A MXI1 TPI1 STC2 CDKN1B CASP6 LDHC SAP30 HK1 BCL2 MAP3K1 EXT1 IGFBP1 PNRC1 NDST2 ERRFI1 IGFBP3 DDIT4 GPC3 PRKCA GLRX HEXA WSB1 CCN5 SULT2B1 LALBA NOCT PGF INHA PDK3 SDC2 TMEM45A GRHPR FBP1 KLF7 TES PRDX5 KLF6 BRS3 PGAM2 CP FAM162A CCNG2 BTG1 CDKN1C PPFIA4 IL6 ERO1A ALDOC GPI HOXB9 ENO3 HACL2 LXN VHL SIAH2 GAPDHS P4HA1 TPST2 TPBG GBE1 TGM2 PHKG1 SDC3 RRAGD SCARB1 P4HA2 ADM ALDOA GPC1 NCAN PKLR HDLBP B4GALNT2 LOX RORA EDN2 GCK ADORA2B KIF5A JMJD6 ATF3 CCN1 SRPX TGFB3 PLAC8 CCN2 BNIP3L HAS1 SLC25A1 MT1E TKTL1 HMOX1 LDHA SLC2A3 DUSP1 S100A4 ALDOB GAA NDRG1 ENO1 VEGFA ZNF292 EFNA3 STBD1 CA12 CXCR4 PGM2 GYS1 SLC2A5 DDIT3 EFNA1 IRS2 AK4 MAFF ETS1 B3GALT6 HSPA5 NFIL3 ANGPTL4 KLHL24 COL5A1 GPC4 CAVIN3 PYGM ZFP36 HS3ST1 TPD52 NDST1 BHLHE40 STC1 BCAN SLC2A1 CAVIN1 KDM3A PDK1 SERPINE1 DTNA PLAUR ANKZF1 PFKFB3 NEDD4L ATP7A SELENBP1 PDGFB PPP1R3C FOSL2 TIPARP HK2 NAGK ISG20 CAV1 SLC37A4 TGFBI PLIN2 VLDLR SDC4 NR3C1 AMPD3 EGFR MIF ENO2 PFKP GALK1 CHST3 ANXA2 PCK1 AKAP12 FOXO3 XPNPEP1 KDELR3 F3 CITED2 PGM1 PIM1 BGN PKP1 RBPJ LARGE1 FOS UGP2
